Paper: PMC8048298
Source: Rummagene, which extracts columns of genes from supplementary tables. Genes are given as human symbols even where the study used another organism, and not in the table's order.

Column: 13073_2021_871_MOESM2_ESM.doc-1-Gene_Name
Caption: instructions in a StepOnePlus™ Real-Time PCR System (Thermo Scientific) in a final volume of **2**  Additional file 2: Supplementary tables. Table S1. Clinicopathologic characteristics of PRMT1 and SMARCA4 expression in CRC patients. Table S2. 15 common target genes listed both in ChIP-Seq and microarray data. Table S3. A list of antibodies used in the present study. Table S4. Peptides used in the present study. Table S5. The list of primer sequences for RT-PCR. Table S6. The list of primer sequences for ChIP. Table S7. The list of viruses used in the present study. Table S8: Tissue array information. Table S9. List of proteins identified by Mass Spectrometry. Table S10. 109 common genes down-regualted by PRMT1-knockdown and SMARCA4-knockdown in HCT116 cells
Genes (14): ABCC3, ANKRD2, EGFR, HPSE, ICMT, KIAA0040, MBNL2, POC1A, SERPINA1, SPC24, SYNE2, TNS4, TSPAN14, UNC5A
